Paper: PMC12494285
Gene lists read by software from the paper's tables and supplementary files (Rummagene). Names were converted to human gene symbols, whatever the organism studied; row order is not kept.

Column: pone.0333481.s004.docx-0-Descriptive_Statistics
Genes (15): ATP5PF, F12, F3, F2, PSEN1, CD4, F5, F9, F8, CD1A, F10, F11, PSEN2, F7, SLC25A5
